Gene lists read by software from the paper's tables and supplementary files (Rummagene). Names were converted to human gene symbols, whatever the organism studied; row order is not kept.

Genes (1175): ABAT, ABCA13, ABCC6, ABCC9, ABI3, ABLIM3, ABR, ACOT4, ACOXL, ACP5, ACSL5, ACSM1, ACTL8, ACTR8, ACVRL1, ADAMTS2, ADAMTS7, ADAMTSL2, ADGRE1, ADGRE2, ADGRG1, ADGRG4, ADGRG5, ADSS1, AFAP1L2, AGT, AHNAK2, AIF1L, AJUBA, AK4, AKR1B10, AKR1C1, AKR1C3, ALDH1L2, ALDOC, ALOXE3, ALPK3, ALPP, ALS2CL, AMPD3, AMTN, ANGPTL2, ANGPTL6, ANK1, ANKRD10, ANKRD13B, ANKRD33B, ANKRD36B, ANTXR2, ANXA1, ANXA9, AOAH, APBA2, APCDD1L, APOBR, APOL1, APOL3, APOL6, AQP1, ARHGAP22, ARHGAP30, ARHGAP32, ARHGDIB, ARHGEF16, ARID5A, ARK2C, ARL14, ARMCX1, ARRB1, ASB9, ASCC2, ASPG, ATCAY, ATF5, ATF7IP2, ATG9B, ATL1, ATP10D, ATP1A2, ATP1A3, ATP2B2, ATP6V1G2, ATP8B4, AVPR2, B3GALT5, B3GNT3, B3GNT5, BAAT, BATF2, BBC3, BBOX1, BCL2A1, BCL2L1, BDKRB1, BDKRB2, BDNF, BEGAIN, BEST1, BEX1, BEX2, BEX5, BGN, BID, BIRC3, BIRC7, BLK, BMF, BNIP3, BPHL, BPIFB4, BTN3A1, BTN3A2, BTN3A3, C1QL2, C1QTNF1, C1QTNF2, C1S, C1orf198, C1orf226, C1orf54, C1orf94, C2, C22orf15, C3, C3orf52, C4A, C4B, C5AR2, C6orf132, C6orf58, CA13, CA9, CACNA1I, CACNG8, CADM3, CALB2, CALHM3, CALY, CAMK1G, CAMSAP3, CAPN6, CARD16, CARD6, CARMIL3, CARS2, CASP1, CASP10, CASP4, CASQ1, CCBE1, CCDC136, CCDC148, CCDC159, CCDC33, CCDC86, CCDC88B, CCN5, CCRL2, CD163L1, CD27, CD274, CD300E, CD33, CD3D, CD4, CD44, CD68, CD70, CD79B, CDA, CDC42EP2, CDCP1, CDH15, CDH22, CDKN1A, CDR2L, CDS1, CEACAM1, CES1, CES3, CES5A, CFAP251, CFAP58, CFAP68, CFAP74, CFAP77, CFL2, CGB1, CGB2, CGB5, CGB7, CGB8, CGREF1, CHAC1, CHAT, CHGB, CHRM1, CHRM5, CHRNA3, CHRNA9, CHRNB2, CHRNB4, CHRNE, CHST4, CIMAP1D, CIMAP3, CIMIP2C, CISH, CKB, CKM, CKMT1A, CKMT1B, CLCNKA, CLCNKB, CLDN1, CLDN4, CLEC4M, CLIC3, CLMB, CNFN, CNIH3, CNN1, CNRIP1, CNTFR, CNTN2, CNTNAP1, CNTNAP2, COL17A1, COL18A1, COL3A1, COL6A5, COL7A1, COL9A3, COMMD7, COPS7B, COTL1, CPA4, CPLX1, CPLX2, CPM, CPNE4, CPNE5, CPNE6, CPZ, CRABP2, CRAT, CREB3L1, CREG2, CREM, CRHR1, CRISPLD2, CROT, CSF1, CSF1R, CSRNP1, CSRP3, CST7, CSTA, CTHRC1, CTSH, CUX1, CXCL8, CYB561, CYP11A1, CYP1A1, CYP27C1, CYP39A1, CYP46A1, CYP4V2, CYTH4, DAPP1, DCAF5, DCDC2C, DDO, DDR1, DENND1C, DENND2A, DENND3, DEPP1, DES, DGKB, DGKD, DGKG, DGKI, DIO2, DIRAS1, DISC1, DISP2, DLGAP3, DLL3, DLX4, DNAAF3, DNAH10, DNAJB13, DNAJC12, DNALI1, DNM3, DNMT3B, DOCK10, DOCK2, DOCK3, DOCK4, DOCK5, DPF3, DPP4, DTX3L, DUSP1, DUSP8, DYDC2, DYNLT1, DYSF, ECH1, ECSCR, EDN1, EDN2, EEF1A2, EFNA5, EFR3B, EGFR, EGLN1, EGLN3, EHD2, EIF4EBP1, ELMOD3, ELN, EMX2, EN1, ENG, ENO3, ENTPD7, EPHA1, EPHA2, EPHB1, EPN3, ERICH3, ESPN, ETS1, EVA1A, EVA1C, FAAP20, FABP3, FAH, FAM131C, FAM162A, FAM178B, FAM181B, FANK1, FAR2, FARS2, FAXDC2, FBLIM1, FBRSL1, FBXL13, FBXL16, FBXO2, FCER2, FCGR2A, FCGR2C, FCMR, FCRLA, FEZ1, FGD2, FGD6, FGF5, FHAD1, FHIP1A, FHL3, FIGNL1, FJX1, FKBP15, FKBP5, FLG, FLNC, FLT3LG, FLVCR2, FOLR1, FOSL1, FOXA2, FOXN1, FOXN4, FSCN1, FTH1, FXN, G0S2, GABRD, GABRQ, GALNT18, GALNT5, GALNT6, GALNT9, GAP43, GARNL3, GAS2L2, GBGT1, GBP1, GBP3, GBP4, GCH1, GCK, GCNT2, GDAP1, GDAP1L1, GDF15, GDPD5, GEM, GFOD1, GIP, GJB3, GJC2, GK5, GLIPR1, GLIS1, GLP2R, GMFG, GNAO1, GNB1L, GNG4, GNGT2, GOLGA7B, GPER1, GPM6A, GPR17, GPR20, GPR4, GPR78, GPR87, GPRASP1, GPSM3, GRAP, GREB1, GRIK4, GRIN2A, GSKIP, GSTM3, GSTO1, GULP1, HACD1, HCLS1, HCN4, HEPHL1, HERC1, HEY1, HFE, HIVEP3, HK2, HKDC1, HLA-A, HLA-DMA, HLA-DRA, HLA-F, HLA-G, HMBOX1, HMGCS1, HMOX1, HNF4A, HNMT, HOOK2, HOXA11, HOXB9, HOXD10, HOXD11, HPCAL4, HPD, HRG, HRNR, HS3ST4, HSD17B8, HSPB3, HSPB7, HSPBAP1, HSPG2, HTN3, HTR3A, HYAL3, HYDIN, IFI30, IFI6, IFIT2, IFIT3, IGF2, IGF2BP3, IGFL2, IGFN1, IGSF23, IGSF5, IGSF9B, IKBKE, IL11, IL15RA, IL1A, IL1RAP, IL21R, IL24, IL2RB, IL2RG, IL32, IL4R, IL6, IL6R, IL7, IL7R, IMPDH1, INHBE, INKA1, INPP5D, INS-IGF2, INSL3, INSL4, INSYN2B, IP6K3, IQSEC2, IQSEC3, IRAK2, IRF1, ISG15, ITGAM, ITGB2, ITK, ITPRIP, IVL, JAK3, JDP2, JMJD7, JMJD7-PLA2G4B, JPH2, JRK, JUNB, KALRN, KATNBL1, KCNAB2, KCNB1, KCNC1, KCND1, KCNH2, KCNH4, KCNH7, KCNIP1, KCNK6, KCNQ2, KCNQ3, KCNV1, KCP, KDELR3, KIAA0408, KICS2, KIF1A, KIF5A, KLF11, KLF5, KLF7, KLHDC7A, KLHDC8A, KLHL26, KLHL41, KMO, KPNA7, KRT34, KRT79, KRT80, KRT81, KRT86, KRTAP2-1, KRTAP2-2, KRTAP2-3, KRTAP2-4, KYAT1, LAMA5, LAPTM5, LCK, LCN2, LCP1, LDHC, LETM2, LGALS9, LGI3, LHX1, LHX6, LINGO1, LIPH, LIPJ, LMO1, LMTK1, LPAR5, LPIN2, LPXN, LRRC17, LRRC43, LRRC75A, LRRC8D, LRRC8E, LSAMP, LSP1, LTB, LTF, LURAP1L, LY96, MAGI2, MAMSTR, MAP2K3, MAP3K14, MAP7D2, MAPRE3, MAPT, MARCHF4, MARCO, MATCAP1, MATK, MB, MB21D2, MBD5, MCEMP1, MCF2L, MCHR1, MCRIP2, ME1, MEAK7, MED12L, MEFV, MEGF6, MET, MGLL, MINK1, MISP, MITF, MKNK2, MLC1, MLKL, MLPH, MLXIPL, MMP11, MMP17, MMP3, MMP9, MMRN2, MOCOS, MPZ, MR1, MRGPRE, MRGPRF, MRNIP, MRPL19, MSLN, MSN, MTCL3, MTFP1, MTLN, MUC2, MUC5B, MX2, MXRA8, MYC, MYCT1, MYH15, MYL1, MYO7A, MYO7B, MYOM3, MYPN, MYZAP, NANOS1, NANOS3, NAV1, NAV2, NAV3, NBPF8, NCF2, NCF4, NEBL, NEK10, NEU3, NEURL3, NFE2, NFKBIA, NFKBIE, NGEF, NHS, NICOL1, NID1, NIPAL1, NIPAL4, NKAIN4, NLN, NLRP1, NLRP5, NMNAT2, NMRK2, NMT2, NOD2, NOPCHAP1, NOS1AP, NOS3, NPHS1, NPPB, NPR1, NQO1, NR0B1, NR2F6, NR4A2, NRG1, NRG3, NT5C2, NT5DC4, NTN4, NTN5, NTSR1, NUP210L, NUPR1, NYAP1, NYAP2, OAS1, OAS3, OBSL1, OLAH, ONECUT2, OPTN, ORAI3, OSCAR, OTOF, OTOGL, OTUB1, P2RX5, P2RY6, PAEP, PALLD, PALM2AKAP2, PANX1, PAPPA, PAQR5, PARP12, PARP16, PARP3, PARP9, PAX2, PCSK2, PDCD1LG2, PDE2A, PDE6G, PDE7B, PDE9A, PDK1, PDLIM1, PDZD2, PDZK1IP1, PES1, PEX6, PFKFB4, PGCKA1, PGM2L1, PGPEP1, PHETA1, PHLDB2, PI16, PIERCE1, PIGC, PIGL, PIK3AP1, PIK3C2B, PIK3R5, PIP4K2C, PIP5KL1, PITPNM2, PKD1L2, PLA2G4C, PLAAT4, PLAC1, PLAC8, PLAGL1, PLB1, PLCB2, PLCXD3, PLD1, PLEK2, PLEKHA2, PLEKHA6, PLEKHA7, PLEKHM1, PLEKHO1, PLIN2, PLLP, PNKD, PNPLA3, POFUT3, POLR3G, POU2F2, PPARA, PPARG, PPARGC1B, PPFIA3, PPM1E, PPM1L, PPM1N, PPP1R12B, PPP1R14A, PPP1R15A, PPP1R1A, PPP2R1B, PPP2R2B, PRELID3B, PRMT2IP, PROM2, PROS1, PRR5L, PRRG1, PRSS54, PRSS8, PRUNE2, PSAPL1, PSCA, PSD, PSG11, PSG2, PSG3, PSG4, PSG6, PSG9, PSMB8, PSMB9, PTGIR, PTGIS, PTGS1, PTH1R, PTH2, PTPN22, PTPN4, PTPN7, PTPRB, PTPRN, PVALB, PXK, PXN, PYROXD2, QTGAL, RAB11FIP5, RAB17, RAB27B, RAB3GAP2, RAC2, RAET1G, RARRES2, RASD2, RASGRP1, RASIP1, RBFOX3, RCAN1, RCAN2, RD3, RDH13, RELB, RELL1, RELL2, RENBP, REPIN1, RETN, RFPL4A, RFPL4AL1, RGS1, RGS14, RGS4, RHBDL2, RHOB, RIGI, RILP, RIN1, RIN3, RIPOR2, RLN3, RNASE1, RNASET2, RND3, RNF122, RNF125, ROBO4, ROM1, RORC, ROS1, RP1, RP1L1, RPL22L1, RPP38, RRAD, RRAS, RRAS2, RTL1, RTN2, RTP4, RUNDC3A, RUSC2, S100A10, S100A3, SAMD9L, SARDH, SCG5, SCML1, SCN3B, SCN4B, SDC4, SDCBP, SEC16B, SEC24D, SECTM1, SELENBP1, SELL, SEMA6D, SEMA7A, SEPTIN4, SERHL2, SERPINB5, SFMBT2, SGPP2, SGSH, SH2B2, SH2B3, SH2D2A, SH3BP2, SH3D19, SH3RF1, SH3RF2, SH3TC1, SHANK1, SHANK2, SHFL, SHOC1, SIGIRR, SIGLEC16, SIGLEC5, SIX4, SLA, SLAMF7, SLC12A5, SLC12A8, SLC13A2, SLC14A2, SLC15A3, SLC16A12, SLC16A6, SLC16A9, SLC18A3, SLC19A1, SLC1A4, SLC1A7, SLC22A23, SLC22A5, SLC23A3, SLC26A11, SLC29A4, SLC2A1, SLC2A14, SLC2A4, SLC30A3, SLC35G2, SLC37A1, SLC37A2, SLC41A2, SLC43A3, SLC46A1, SLC52A3, SLC6A11, SLC6A15, SLC7A10, SLC7A7, SLC7A8, SLCO1B1, SLCO2B1, SLFN5, SLIT3, SLPI, SMIM10, SMPDL3B, SMTNL2, SNAPC1, SNCG, SOD3, SORD, SP100, SP110, SP140, SP6, SPANXB1, SPANXC, SPANXD, SPANXN3, SPATA2, SPEF1, SPEG, SPINT1, SPIRE2, SPNS3, SPOCD1, SPOCK2, SPOCK3, SPTB, SPTLC3, SPX, SQSTM1, SRGAP1, SRL, SSC5D, ST6GALNAC4, STAMBPL1, STARD10, STAT4, STOM, STPG4, STRA6, STRIP2, SUGCT, SULT1A1, SULT1A2, SULT1A3, SULT1C2, SULT1E1, SYN3, SYNE1, SYNGR4, SYNJ2, SYP, SYT13, SYT2, SYT7, SYTL1, SYTL2, SYTL3, TACC2, TAP1, TAPBPL, TBC1D2, TBC1D9, TBKBP1, TCAF2, TCEAL7, TCIM, TCP11L1, TESC, TESMIN, TEX264, TEX29, TG, TGM1, TGM4, TH, TIE1, TKT, TLCD3B, TLL2, TLR1, TLR3, TM4SF19, TMC5, TMC6, TMC8, TMEM132E, TMEM145, TMEM151A, TMEM151B, TMEM154, TMEM156, TMEM158, TMEM176A, TMEM176B, TMEM198, TMEM212, TMEM229B, TMEM233, TMEM255A, TMEM255B, TMEM63C, TMEM71, TMEM91, TMIGD2, TMOD2, TMPRSS3, TMSB10, TNFAIP1, TNFAIP3, TNFRSF14, TNFRSF1B, TNFRSF9, TNFSF12, TNFSF15, TNS2, TNS4, TOX, TP53INP2, TP53TG5, TPD52L1, TPK1, TPSAB1, TPSB2, TRABD2A, TRAF1, TRAF3, TRAF3IP2, TRANK1, TREML2, TRIB3, TRIM16, TRIM29, TRIM34, TRIM58, TRIM6, TRIM6-TRIM34, TRIM7, TRNP1, TSACC, TSC22D3, TSGA10, TSHZ2, TSPAN1, TSPAN10, TSPAN16, TSPAN2, TSPO, TTBK1, TTC39A, TTC39B, TTLL11, TTYH2, TUBA4A, TUBA4B, TUBB2A, TUFT1, TXNDC2, UBA7, UBE2L6, UBE2QL1, UCN2, UGT2B28, ULK4, UNC13D, USH1C, USH2A, USP2, USP43, USP53, VAMP8, VASH2, VDR, VEPH1, VGF, VGLL3, VIP, VTN, VWA7, VWF, WASF3, WDPCP, WEE1, WFDC1, WHR1, WNT7B, WSCD1, XBP1, XIRP1, ZAN, ZBTB20, ZBTB4, ZBTB7B, ZDHHC22, ZDHHC9, ZHX2, ZNF195, ZNF33B, ZNF385B, ZNF423, ZNF541, ZNF670, ZNF695, ZNF75A, ZNF761, ZNF765, ZNF814, ZNF841, ZP1, ZP3, ZSWIM6
Column: elife-86669-supp4.xlsx-up_in_siTRIM28-DE_genes_up-regulated_in_siTRIM28_compared_to_siNT_with_FDR_0_01_and_FC_2

Genes (1170): ABAT, ABCA13, ABCC6, ABCC9, ABI3, ABLIM3, ABR, ACOT4, ACOXL, ACP5, ACSL5, ACSM1, ACTL8, ACTR8, ACVRL1, ADAMTS2, ADAMTS7, ADAMTSL2, ADGRE1, ADGRE2, ADGRE5, ADGRG1, ADGRG4, ADGRG5, ADSS1, AFAP1L2, AGT, AHNAK2, AIF1L, AJUBA, AK4, AKR1B10, AKR1C1, AKR1C3, ALDH1L2, ALDOC, ALOXE3, ALPK3, ALPP, ALS2CL, AMPD3, AMTN, ANGPTL2, ANGPTL6, ANK1, ANKRD10, ANKRD13B, ANKRD33B, ANKRD36B, ANTXR2, ANXA1, ANXA9, AOAH, APBA2, APCDD1L, APOBR, APOL1, APOL3, APOL6, AQP1, ARHGAP22, ARHGAP30, ARHGAP32, ARHGDIB, ARHGEF16, ARID5A, ARK2C, ARL14, ARMCX1, ARRB1, ASB9, ASCC2, ASPG, ATCAY, ATF5, ATF7IP2, ATG9B, ATL1, ATP10D, ATP1A2, ATP1A3, ATP2B2, ATP6V1G2, ATP8B4, AVPR2, B3GALT5, B3GNT3, B3GNT5, BAAT, BATF2, BBC3, BBOX1, BCL2A1, BCL2L1, BDKRB1, BDKRB2, BDNF, BEGAIN, BEST1, BEX1, BEX2, BEX5, BGN, BID, BIRC3, BIRC7, BLK, BMF, BNIP3, BPHL, BPIFB4, BTN3A1, BTN3A2, BTN3A3, C1QL2, C1QTNF1, C1QTNF2, C1S, C1orf198, C1orf226, C1orf54, C1orf94, C2, C22orf15, C3, C3orf52, C4A, C4B, C5AR2, C6orf132, C6orf58, CA13, CA9, CACNA1I, CACNG8, CADM3, CALB2, CALHM3, CALY, CAMK1G, CAMSAP3, CAPN6, CARD16, CARD6, CARMIL3, CARS2, CASP1, CASP10, CASP4, CASQ1, CCBE1, CCDC136, CCDC148, CCDC159, CCDC33, CCDC86, CCDC88B, CCN5, CCRL2, CD163L1, CD27, CD274, CD300E, CD33, CD3D, CD4, CD44, CD68, CD70, CD79B, CDA, CDC42EP2, CDCP1, CDH15, CDH22, CDKN1A, CDR2L, CDS1, CEACAM1, CES1, CES3, CES5A, CFAP251, CFAP58, CFAP68, CFAP74, CFAP77, CFL2, CGB1, CGB2, CGB3, CGB5, CGB7, CGB8, CGREF1, CHAC1, CHAT, CHGB, CHRM1, CHRM5, CHRNA3, CHRNA9, CHRNB2, CHRNB4, CHRNE, CHST4, CIMAP1D, CIMAP3, CIMIP2C, CISH, CKB, CKM, CKMT1A, CKMT1B, CLCNKA, CLCNKB, CLDN1, CLDN4, CLEC4M, CLIC3, CLMB, CNFN, CNIH3, CNN1, CNRIP1, CNTFR, CNTN2, CNTNAP1, CNTNAP2, COL17A1, COL18A1, COL3A1, COL6A5, COL7A1, COL9A3, COMMD7, COPS7B, COTL1, CPA4, CPLX1, CPLX2, CPM, CPNE4, CPNE5, CPNE6, CPZ, CRABP2, CRAT, CREB3L1, CREG2, CREM, CRHR1, CRISPLD2, CROT, CSF1, CSF1R, CSRNP1, CSRP3, CST7, CSTA, CTHRC1, CTSH, CUX1, CXCL8, CYB561, CYP11A1, CYP1A1, CYP27C1, CYP39A1, CYP46A1, CYP4V2, CYTH4, DAPP1, DCDC2C, DDO, DDR1, DENND1C, DENND2A, DENND3, DEPP1, DES, DGKB, DGKD, DGKG, DGKI, DIO2, DIRAS1, DISC1, DISP2, DLGAP3, DLL3, DLX4, DNAAF3, DNAH10, DNAJB13, DNAJC12, DNALI1, DNM3, DNMT3B, DOCK10, DOCK2, DOCK3, DOCK4, DOCK5, DPF3, DPP4, DTX3L, DUSP1, DUSP8, DYDC2, DYNLT1, DYSF, ECH1, ECSCR, EDN1, EDN2, EEF1A2, EFNA5, EFR3B, EGFR, EGLN1, EGLN3, EHD2, EIF4EBP1, ELMOD3, ELN, EMX2, EN1, ENG, ENO3, ENTPD7, EPHA1, EPHA2, EPHB1, EPN3, ERICH3, ESPN, ETS1, EVA1A, EVA1C, FAAP20, FABP3, FAH, FAM131C, FAM162A, FAM178B, FAM181B, FANK1, FAR2, FARS2, FAXDC2, FBLIM1, FBRSL1, FBXL13, FBXL16, FBXO2, FCER2, FCGR2A, FCMR, FCRLA, FEZ1, FGD2, FGD6, FGF5, FHAD1, FHIP1A, FHL3, FIGNL1, FJX1, FKBP15, FKBP5, FLG, FLNC, FLT3LG, FLVCR2, FOLR1, FOSL1, FOXA2, FOXN1, FOXN4, FSCN1, FTH1, FXN, G0S2, GABRD, GALNT18, GALNT5, GALNT6, GALNT9, GAP43, GARNL3, GBGT1, GBP1, GBP3, GBP4, GCH1, GCK, GCNT2, GDAP1, GDAP1L1, GDF15, GDPD5, GEM, GFOD1, GIP, GJB3, GJC2, GK5, GLIPR1, GLIS1, GLP2R, GMFG, GNAO1, GNB1L, GNG4, GNGT2, GOLGA7B, GPAT3, GPER1, GPM6A, GPR17, GPR20, GPR4, GPR78, GPR87, GPRASP1, GPSM3, GRAP, GREB1, GRIK4, GRIN2A, GSKIP, GSTM3, GSTO1, GULP1, HACD1, HCLS1, HCN4, HEPHL1, HERC1, HEY1, HIVEP3, HK2, HKDC1, HLA-A, HLA-DMA, HLA-DRA, HLA-F, HLA-G, HMBOX1, HMGCS1, HMOX1, HNF4A, HNMT, HOOK2, HOXA11, HOXB9, HOXD10, HOXD11, HPCAL4, HPD, HRG, HRNR, HS3ST4, HSD17B8, HSPB3, HSPB7, HSPBAP1, HSPG2, HTN3, HTR3A, HYAL3, HYDIN, IFI30, IFI6, IFIT2, IFIT3, IGF2, IGF2BP3, IGFL2, IGFN1, IGSF23, IGSF5, IGSF9B, IL11, IL15RA, IL1A, IL1RAP, IL21R, IL24, IL2RB, IL2RG, IL32, IL4R, IL6, IL6R, IL7, IL7R, IMPDH1, INHBE, INKA1, INPP5D, INS-IGF2, INSL3, INSL4, INSYN2B, IP6K3, IQSEC2, IQSEC3, IRAK2, IRF1, ISG15, ITGAM, ITGB2, ITK, ITPRIP, IVL, JAK3, JDP2, JMJD7, JMJD7-PLA2G4B, JPH2, JRK, JUNB, KALRN, KATNBL1, KCNAB2, KCNB1, KCNC1, KCND1, KCNH2, KCNH4, KCNH7, KCNIP1, KCNK6, KCNQ2, KCNQ3, KCNV1, KCP, KDELR3, KIAA0408, KICS2, KIF1A, KIF5A, KLF11, KLF5, KLF7, KLHDC7A, KLHDC8A, KLHL26, KLHL41, KMO, KPNA7, KRT34, KRT79, KRT80, KRT81, KRT86, KRTAP2-1, KRTAP2-2, KRTAP2-3, KRTAP2-4, KYAT1, LAMA5, LAPTM5, LCK, LCN2, LCP1, LDHC, LETM2, LGALS9, LGI3, LHX6, LINGO1, LIPH, LIPJ, LMO1, LMTK1, LPAR5, LPIN2, LPXN, LRRC17, LRRC43, LRRC75A, LRRC8D, LRRC8E, LSAMP, LSP1, LTB, LTF, LURAP1L, LY96, MAGI2, MAMSTR, MAP2K3, MAP3K14, MAP7D2, MAPRE3, MAPT, MARCHF4, MARCO, MATCAP1, MATK, MB, MB21D2, MBD5, MCEMP1, MCF2L, MCHR1, MCRIP2, ME1, MEAK7, MED12L, MEFV, MEGF6, MET, MGLL, MINK1, MISP, MITF, MKNK2, MLC1, MLKL, MLPH, MLXIPL, MMP11, MMP17, MMP3, MMP9, MMRN2, MOCOS, MPZ, MR1, MRGPRE, MRGPRF, MRNIP, MRPL19, MSLN, MSN, MTCL3, MTFP1, MTLN, MUC2, MUC5B, MX2, MXRA8, MYC, MYCT1, MYH15, MYL1, MYO7A, MYO7B, MYOM3, MYPN, MYZAP, NANOS1, NANOS3, NAV1, NAV2, NAV3, NBPF20, NCF2, NCF4, NEBL, NEK10, NEU3, NEURL3, NFE2, NFKBIA, NFKBIE, NGEF, NHS, NICOL1, NID1, NIPAL1, NIPAL4, NKAIN4, NLN, NLRP1, NLRP5, NMNAT2, NMRK2, NMT2, NOD2, NOPCHAP1, NOS1AP, NOS3, NPHS1, NPPB, NPR1, NQO1, NR0B1, NR2F6, NR4A2, NRG1, NRG3, NT5C2, NT5DC4, NTN4, NTN5, NTSR1, NUP210L, NUPR1, NYAP1, NYAP2, OAS1, OAS3, OBSL1, OLAH, ONECUT2, OPTN, ORAI3, OSCAR, OTOF, OTOGL, OTUB1, P2RX5, P2RY6, PAEP, PALLD, PALM2AKAP2, PANX1, PAPPA, PAQR5, PARP12, PARP16, PARP3, PARP9, PAX2, PCSK2, PDCD1LG2, PDE2A, PDE6G, PDE7B, PDE9A, PDK1, PDLIM1, PDZD2, PDZK1IP1, PES1, PEX6, PFKFB4, PGCKA1, PGM2L1, PGPEP1, PHETA1, PHLDB2, PI16, PIERCE1, PIGC, PIGL, PIK3AP1, PIK3C2B, PIK3R5, PIP4K2C, PIP5KL1, PITPNM2, PKD1L2, PLA2G4C, PLAAT4, PLAC1, PLAC8, PLAGL1, PLB1, PLCB2, PLCXD3, PLD1, PLEK2, PLEKHA2, PLEKHA6, PLEKHA7, PLEKHM1, PLEKHO1, PLIN2, PLLP, PNKD, PNPLA3, POFUT3, POLR3G, POU2F2, PPARA, PPARG, PPARGC1B, PPFIA3, PPM1E, PPM1L, PPM1N, PPP1R12B, PPP1R14A, PPP1R15A, PPP1R1A, PPP2R1B, PPP2R2B, PRELID3B, PRMT2IP, PROM2, PROS1, PRR5L, PRRG1, PRSS54, PRSS8, PRUNE2, PSAPL1, PSCA, PSD, PSG11, PSG2, PSG3, PSG4, PSG6, PSG9, PSMB8, PSMB9, PTGIR, PTGIS, PTGS1, PTH1R, PTH2, PTPN22, PTPN4, PTPN7, PTPRB, PTPRN, PVALB, PXK, PXN, PYROXD2, QTGAL, RAB11FIP5, RAB17, RAB27B, RAB3GAP2, RAC2, RAET1G, RARRES2, RASD2, RASGRP1, RASIP1, RBFOX3, RCAN1, RCAN2, RD3, RDH13, RELB, RELL1, RELL2, RENBP, REPIN1, RETN, RFPL4A, RFPL4AL1, RGS1, RGS14, RGS4, RHBDL2, RHOB, RIGI, RILP, RIN1, RIN3, RIPOR2, RLN3, RNASE1, RNASET2, RND3, RNF122, RNF125, ROBO4, ROM1, RORC, ROS1, RP1, RP1L1, RPL22L1, RPP38, RRAD, RRAS, RRAS2, RTL1, RTN2, RTP4, RUNDC3A, RUSC2, S100A10, S100A3, SAMD9L, SARDH, SCG5, SCML1, SCN3B, SCN4B, SDC4, SDCBP, SEC16B, SEC24D, SECTM1, SELENBP1, SELL, SEMA6D, SEMA7A, SEPTIN4, SERHL2, SERPINB5, SFMBT2, SGPP2, SGSH, SH2B2, SH2B3, SH2D2A, SH3BP2, SH3D19, SH3RF1, SH3RF2, SH3TC1, SHANK1, SHANK2, SHFL, SHOC1, SIGIRR, SIGLEC16, SIGLEC5, SIX4, SLA, SLAMF7, SLC12A5, SLC12A8, SLC13A2, SLC14A2, SLC15A3, SLC16A12, SLC16A6, SLC16A9, SLC18A3, SLC19A1, SLC1A4, SLC1A7, SLC22A23, SLC22A5, SLC23A3, SLC26A11, SLC29A4, SLC2A1, SLC2A14, SLC2A4, SLC30A3, SLC35G2, SLC37A1, SLC37A2, SLC41A2, SLC43A3, SLC46A1, SLC52A3, SLC6A11, SLC6A15, SLC7A10, SLC7A7, SLC7A8, SLCO1B1, SLCO2B1, SLFN5, SLIT3, SLPI, SMIM10, SMPDL3B, SMTNL2, SNAPC1, SNCG, SOD3, SORD, SP100, SP110, SP140, SP6, SPANXB1, SPANXC, SPANXD, SPANXN3, SPATA2, SPEF1, SPEG, SPINT1, SPIRE2, SPNS3, SPOCD1, SPOCK2, SPOCK3, SPTB, SPTLC3, SPX, SQSTM1, SRGAP1, SRL, SSC5D, ST6GALNAC4, STAMBPL1, STARD10, STAT4, STOM, STPG4, STRA6, STRIP2, SUGCT, SULT1A1, SULT1A2, SULT1A3, SULT1C2, SULT1E1, SYN3, SYNE1, SYNGR4, SYNJ2, SYP, SYT13, SYT2, SYT7, SYTL1, SYTL2, SYTL3, TACC2, TAP1, TAPBPL, TBC1D2, TBC1D9, TBKBP1, TCAF2, TCEAL7, TCIM, TCP11L1, TESC, TESMIN, TEX264, TEX29, TG, TGM1, TGM4, TH, TIE1, TKT, TLCD3B, TLL2, TLR1, TLR3, TM4SF19, TMC5, TMC6, TMC8, TMEM132E, TMEM145, TMEM151A, TMEM151B, TMEM154, TMEM156, TMEM158, TMEM176A, TMEM176B, TMEM198, TMEM212, TMEM229B, TMEM233, TMEM255A, TMEM255B, TMEM63C, TMEM71, TMEM91, TMIGD2, TMOD2, TMPRSS3, TMSB10, TNFAIP1, TNFAIP3, TNFRSF14, TNFRSF1B, TNFRSF9, TNFSF12, TNFSF15, TNS2, TNS4, TOX, TP53INP2, TP53TG5, TPD52L1, TPK1, TPSAB1, TPSB2, TRABD2A, TRAF1, TRAF3, TRAF3IP2, TRANK1, TREML2, TRIB3, TRIM16, TRIM29, TRIM34, TRIM58, TRIM6, TRIM6-TRIM34, TRIM7, TRNP1, TSACC, TSC22D3, TSGA10, TSHZ2, TSPAN1, TSPAN10, TSPAN16, TSPAN2, TSPO, TTBK1, TTC39A, TTC39B, TTLL11, TTYH2, TUBA4A, TUBA4B, TUBB2A, TUFT1, TXNDC2, UBA7, UBE2L6, UBE2QL1, UCN2, UGT2B28, ULK4, UNC13D, USH1C, USH2A, USP2, USP43, USP53, VAMP8, VASH2, VDR, VEPH1, VGF, VGLL3, VIP, VTN, VWA7, VWF, WASF3, WDPCP, WEE1, WFDC1, WHR1, WNT7B, WSCD1, XBP1, XIRP1, ZAN, ZBTB20, ZBTB4, ZBTB7B, ZDHHC22, ZDHHC9, ZHX2, ZNF195, ZNF33B, ZNF385B, ZNF423, ZNF541, ZNF695, ZNF75A, ZNF761, ZNF765, ZNF814, ZNF841, ZP1, ZP3, ZSWIM6
Column: elife-86669-supp4.xlsx-up_in_siTRIM28-Unnamed_1

Genes (1104): A2M, AARD, AASS, ABCB9, ABHD3, ABITRAM, ACBD7, ACSS1, ADAM10, ADAM17, ADAM23, ADAMTS14, ADAMTS15, ADAMTS16, ADAMTS17, ADAMTS3, ADAMTS8, ADAMTSL3, ADCK5, ADCY6, ADGRA3, ADGRL3, ADGRV1, ADIPOR2, ADISSP, ADRA1B, AFF2, AFF3, AGPAT1, AKAP5, AKIRIN1, AKNA, ALDH1L1, ALDH7A1, ALG11, ALG6, ALOX5AP, ALS2, AMH, AMMECR1L, AMN1, ANGPT1, ANKH, ANKRD26, ANKRD44, ANO3, ANP32E, ANXA8, ANXA8L1, AOC2, AOPEP, AP3D1, APLP2, APOD, APOLD1, APPL1, ARF5, ARFGEF1, ARHGAP11B, ARHGAP28, ARHGEF3, ARID2, ARID4B, ARL10, ARL5A, ARL6IP6, ARMC1, ARNT, ARNT2, ARPC5, ARPIN-AP3S2, ARRDC4, ASAH2B, ASPH, ASPM, ASPRV1, ATG10, ATP1B1, ATP2A3, ATP6V1C1, B3GALT6, B4GALNT1, B4GALT4, B4GALT6, BAALC, BACE2, BBX, BCL6B, BCLAF3, BCO2, BHLHE41, BICC1, BICD2, BMP4, BRI3BP, BRINP1, BTNL9, C11orf96, C12orf60, C15orf61, C1QTNF3, C5orf15, C5orf46, C6orf15, C9orf72, CA5A, CA8, CAAP1, CACNA1G, CACNA2D1, CADM4, CAMSAP2, CASD1, CASP14, CASP7, CAT, CAVIN2, CC2D1B, CCDC117, CCDC179, CCDC181, CCDC183, CCDC80, CCDC82, CCL24, CCM2L, CCNE1, CCNG2, CCNQ, CCR1, CCR6, CD180, CD200, CD34, CD46, CD96, CD99L2, CDC25B, CDC50A, CDCA3, CDH11, CDH12, CDIN1, CDK10, CDK14, CDK15, CDKN1C, CELF6, CEMIP2, CENPC, CENPE, CENPF, CENPU, CEP295, CEP350, CEP55, CEP63, CEP83, CERK, CHAF1B, CHIC2, CHRDL1, CHRM3, CHRNA5, CHST2, CHST5, CHST6, CHSY3, CIC, CKAP4, CKS1B, CLCN2, CLDND1, CLEC3A, CLIC5, CLPTM1L, CLSTN1, CLVS1, CMKLR1, CMTM1, CMTM7, CNEP1R1, CNKSR1, CNN3, CNPY4, CNTN3, CNTROB, COASY, COBLL1, COL10A1, COL14A1, COL22A1, COL4A1, COL6A3, COLEC12, COLGALT1, COQ8A, CPEB4, CPED1, CRACDL, CRELD1, CRIP2, CRISPLD1, CRYAA, CRYBA4, CRYBB1, CRYL1, CSGALNACT1, CSPP1, CTLA4, CTNND2, CTSK, CTSO, CTSV, CTSZ, CXCL14, CYB561A3, CYFIP2, CYRIB, CYS1, DAB2IP, DACH1, DCLK2, DDX4, DENND11, DEPDC1, DEPTOR, DEUP1, DHFR2, DIP2C, DIPK1A, DIPK2A, DIRAS3, DKK2, DKK3, DLG3, DMXL1, DNAI1, DNAJB9, DNAJC25, DNAJC25-GNG10, DNM2, DNMT1, DNMT3L, DOC2B, DOCK8, DPEP2, DPEP3, DPY19L1, DQX1, DRD1, DRG2, DSC2, DSG2, DUSP15, DUSP6, DYNC1I1, E2F3, E2F5, EBAG9, EBF1, ECE1, EDC4, EDEM1, EDEM3, EDIL3, EEIG2, EFNA2, EGFL8, EGR1, EGR2, EHF, EID2B, ELL2, EMB, EMILIN1, EML5, EMP1, ENC1, ENDOD1, ENOPH1, ENPP1, ENPP2, ENPP4, EPC2, EPHB3, ERBB3, ERFE, ERN1, ERO1A, ERVMER34-1, ETFBKMT, EXTL3, F13A1, FABP7, FAF2, FAM110C, FAM111B, FAM135B, FAM171B, FAM20C, FAM217B, FAM227A, FAM76A, FAM8A1, FAT3, FBN1, FBN2, FBXO32, FCRL4, FGF1, FGF9, FGFR2, FGFR4, FGGY, FKTN, FLRT2, FLRT3, FMN1, FMNL2, FN1, FNBP1L, FNDC3B, FOXD1, FOXF2, FOXP2, FRA10AC1, FREM2, FRS2, FSCN3, FST, FTCD, FZD6, FZD7, GABRB2, GABRR1, GALC, GALNT4, GARRE1, GAS1, GASK1B, GCC1, GDF7, GEN1, GFPT2, GGT5, GHR, GINS4, GIPC1, GJA1, GJA5, GLB1, GLCE, GLMN, GLRX, GLS, GLTP, GM2A, GMPR, GNG10, GNG7, GOLGA8M, GOLIM4, GORASP1, GPAA1, GPC1, GPC4, GPD1L, GPM6B, GPR137C, GPR18, GPR183, GPR45, GPR55, GPRIN3, GRIN2B, GSN, GTF2F2, GTPBP1, GUCY1B1, GXYLT1, GYPB, H2AC18, H2AC19, H2AC6, H2BC11, H2BC21, H3C4, H4C14, H4C15, H4C8, HADH, HAGH, HAND2, HAPLN1, HAPLN3, HAS2, HBEGF, HDAC8, HDAC9, HDHD2, HELLS, HEMK2, HERC3, HES6, HEXB, HHAT, HHIP, HIPK1, HMCN1, HMGN1, HMGN2, HMGN5, HMX2, HNRNPLL, HOMER1, HOOK3, HORMAD1, HOXA10, HOXA3, HOXA7, HOXA9, HOXC11, HS2ST1, HS6ST2, HSD17B3, HSDL1, HSPA12B, HSPA5, HSPB6, HTR2A, HUNK, IFIT1, IFT80, IGFBP2, IGFBP5, IGFBP7, IGFL4, IGSF10, IGSF11, IGSF6, IKBIP, IKZF1, IL11RA, IL17D, IL17RD, IL6ST, ILKAP, INO80C, INPP4B, INSIG2, IPO11, IQCJ, IQCJ-SCHIP1, IQCK, IQGAP2, IQGAP3, IREB2, ISM1, ISOC1, ITFG1, ITGA1, ITGA10, ITGA11, ITGA4, ITGA6, ITGA8, ITGAV, ITGB1, ITGB3, ITGB5, ITGB7, ITGB8, IVNS1ABP, JAM2, JAM3, JMJD8, JMY, KANK1, KANK4, KAT2B, KCNAB3, KCNIP1, KCNK1, KCNK10, KCTD12, KCTD21, KCTD9, KHDRBS3, KIAA0319, KIAA0753, KIAA1210, KIF14, KIF20A, KIF5C, KIRREL3, KLHDC3, KLHL2, KLHL8, KLK4, KLRC4-KLRK1, KLRK1, KNL1, KNTC1, KRT14, LAG3, LAMA3, LAMA4, LATS2, LBR, LCLAT1, LEF1, LEFTY1, LEPR, LEPROT, LGR4, LHFPL2, LIAT1, LIG4, LIN28B, LIN9, LIPE, LMBRD2, LMCD1, LMNB1, LMO7, LMOD1, LOXL1, LOXL4, LPGAT1, LPL, LRATD1, LRATD2, LRIG3, LRMDA, LRP12, LRRC3, LRRC32, LRRN1, LSMEM2, LTBP1, LTBP2, LTBP3, LUM, LXN, LZTR1, MAD2L1, MAFA, MAML3, MAN1A1, MAN2A2, MANEA, MAOB, MAP2K1, MAP3K21, MAP4, MAPK9, MARCHF6, MATN3, MBD5, MBLAC2, MBNL1, MBNL3, MBTPS2, MCC, MEF2A, MEI1, MEIOC, MEIS1, MFAP5, MFSD2A, MGAT3, MGAT4A, MGAT4B, MGP, MIA, MMGT1, MMP13, MMP15, MNMIP1, MOAP1, MORC3, MRFAP1L1, MRPS25, MSH5, MSRB3, MST1, MTMR12, MTX3, MUC15, MXD3, MYB, MYCL, MYEOV, MYH14, MYL4, MYO10, MYOCD, MZT1, N4BP2, NAA16, NASP, NBPF12, NCAPD3, NCAPG, NEDD1, NEK7, NELL1, NELL2, NEURL1B, NHLRC3, NKX3-1, NLGN4X, NLGN4Y, NLRC4, NME1-NME2, NOS1, NOX4, NPAS2, NPFFR1, NPIPA3, NPIPB3, NPIPB5, NPRL3, NR2C2, NR2F1, NR3C2, NRAS, NRGN, NSMAF, NTM, NTN1, NTN3, NTRK2, NTRK3, NUAK1, NUF2, NUP210, NXPH2, NXT2, OASL, OAT, OLFM4, OLFML1, OLFML2B, OSBPL10, OSTM1, OTUD3, OTUD6B, OXGR1, PABPC4L, PACRGL, PADI2, PAK3, PARD3B, PARM1, PARN, PC, PCDH11X, PCDH11Y, PCDH17, PCDH18, PCDHA1, PCDHA6, PCDHB10, PCDHB11, PCDHB12, PCDHB14, PCDHB16, PCDHB7, PCGF5, PCSK1, PCYOX1L, PDE4B, PDE6B, PDGFA, PDGFRA, PDGFRB, PDGFRL, PDLIM4, PDSS1, PDZRN3, PEAK1, PELI1, PER2, PGAP3, PGBD2, PGGHG, PGRMC1, PHEX, PHLDA1, PHTF2, PIBF1, PICALM, PID1, PIEZO1, PIEZO2, PIF1, PIGQ, PIK3C3, PKLR, PKN2, PLA2G7, PLCB1, PLCH1, PLEKHB1, PLEKHB2, PLEKHJ1, PLEKHS1, PLIN5, PLP1, PM20D2, PMP22, POC1B-GALNT4, POC5, POFUT2, POGLUT3, PPARGC1A, PPFIA1, PPM1K, PPP1R12C, PPP2CB, PRAMEF15, PRAMEF20, PRB1, PRB2, PRC1, PRDM1, PRDM15, PRICKLE1, PRICKLE2, PRKCA, PRND, PRNP, PROX1, PRP4K, PRR11, PRR16, PRSS12, PRSS33, PSIP1, PSMA5, PSTPIP2, PTGFR, PWWP2A, PYGM, QPCTL, QRICH2, R3HDML, RAB11FIP4, RAB14, RAB15, RAB23, RAB3GAP1, RAB40B, RADX, RALBP1, RAP2A, RAPGEF5, RASGRP3, RASL11B, RASSF2, RAVER2, RBM43, RBM47, RBPMS2, RCBTB2, RCC2, RCN2, REV1, REV3L, RFK, RFX7, RGCC, RGL1, RGMA, RGS16, RGS3, RHBDD2, RHOBTB1, RHOJ, RIF1, RMDN2, RNF130, RNF14, RNF150, RNF182, RNF217, RNF43, RNFT1, RNFT2, ROR1, RORB, RPS6KA2, RPS6KL1, RSRP1, RTN1, RTN4RL2, RTTN, RUMY1, RUMY3, S100A16, S1PR3, SACM1L, SALL1, SAP25, SAPCD2, SAXO6, SCAF11, SCGB3A2, SCN1B, SDC2, SECISBP2L, SELENON, SEMA3C, SEMA3D, SEMA3E, SEMA3F, SEMA3G, SEMA4D, SEMA4F, SEMA6A, SEMA6B, SENP2, SENP7, SEPTIN8, SERPINA3, SERPINE2, SERTAD2, SESN3, SFRP1, SFT2D2, SFXN2, SGCE, SGK1, SGK3, SGO2, SGPP1, SH3BP5, SH3GL2, SHISA2, SHISA3, SHISA9, SHLD2, SHOX, SHROOM2, SIK1, SKIL, SLAIN1, SLC12A6, SLC14A1, SLC19A2, SLC1A3, SLC20A1, SLC25A25, SLC25A36, SLC25A48, SLC2A12, SLC2A13, SLC32A1, SLC35A5, SLC35D4, SLC36A4, SLC37A3, SLC38A3, SLC39A6, SLC4A8, SLC5A3, SLC6A8, SLC71A2, SLC9D1, SLCO2A1, SLF2, SLIT2, SLITRK3, SLITRK6, SLX4, SMC2, SMCO4, SMOC1, SNAI3, SNCAIP, SNX10, SNX4, SOBP, SORBS2, SORCS1, SORT1, SOSTDC1, SOX13, SOX2, SOX5, SOX6, SOX8, SP4, SPDYC, SPEF2, SQSTM1, SREK1, SRGAP2, SRPX, SRSF8, SSPN, SSTR2, ST3GAL5, ST8SIA1, STAMBP, STARD9, STC1, STIP1, STK3, STK40, STPG2, STXBP3, SULF1, SUMF1, SUMO2, SUN2, SVIL, SYNE2, SYNE3, SYNPO2L, SYPL1, SYT12, SYT16, SYTL2, TAFA5, TAGLN, TARM1, TBC1D4, TBPL1, TBX3, TCAIM, TCF4, TDRD6, TEAD1, TECPR1, TEF, TEKT4, TESK2, TEX19, TEX9, TFEB, TGFBR1, TGM2, THBS1, THYN1, TIAM2, TIGD2, TIMP2, TIMP3, TIPE1, TIPIN, TK2, TKFC, TLCD4, TLE4, TLE6, TLX2, TM7SF2, TMED1, TMED7, TMEM143, TMEM144, TMEM170B, TMEM178B, TMEM234, TMEM35B, TMEM41A, TMEM45A, TMEM68, TMEM86B, TMPRSS2, TMT1B, TMX4, TNFAIP6, TNFRSF11B, TNFRSF21, TNRC18, TNS3, TP53INP1, TPPP, TPST1, TRABD2B, TREH, TRIB2, TRIL, TRIM28, TRIM49D1, TRIM66, TRIP13, TRIQK, TRPS1, TRPV4, TSC22D1, TSNAXIP1, TSPAN13, TSPAN7, TSPYL4, TSPYL5, TSSK1B, TTC17, TTYH1, TTYH3, TUSC1, TUSC3, TUT4, TXNDC15, TXNDC16, UBAC2, UBALD2, UBE2D1, UBQLN4, UBR7, UBXN4, UGGT2, UGT8, UMODL1, UNC80, UNK, UNKL, UPK1A, USF2, USP22, USP47, UTS2, UXS1, VAMP1, VAMP7, VANGL2, VASH1, VCAN, VGLL2, VPS9D1, VTA1, VWA3A, VWA5B2, WDFY4, WDR76, WNT11, WNT5B, WSB2, XDH, XYLT1, XYLT2, YOD1, ZBTB14, ZC3H13, ZDHHC11B, ZDHHC12, ZDHHC23, ZFC3H1, ZFP2, ZFP30, ZFP36L1, ZFP69, ZFP69B, ZFP82, ZFP91, ZKSCAN1, ZMYM1, ZNF100, ZNF112, ZNF135, ZNF233, ZNF25, ZNF260, ZNF283, ZNF329, ZNF404, ZNF420, ZNF430, ZNF503, ZNF519, ZNF527, ZNF528, ZNF532, ZNF544, ZNF566, ZNF568, ZNF569, ZNF585A, ZNF595, ZNF606, ZNF611, ZNF667, ZNF70, ZNF701, ZNF718, ZNF736, ZNF790, ZNF829, ZNF83, ZNF837, ZNF84, ZNF85, ZNF850, ZNF853, ZNF860, ZSCAN18, ZSCAN5A, ZXDA, ZXDB, ZZZ3
Column: elife-86669-supp4.xlsx-down_in_siTRIM28-DE_genes_down-regulated_in_siTRIM28_compared_to_siNT_with_FDR_0_01_and_FC_-2

Paper: PMC10629813 (part 2 of 3)
